Gene lists read by software from the paper's tables and supplementary files (Rummagene). Names were converted to human gene symbols, whatever the organism studied; row order is not kept.

Genes (1208): ABCC12, ABCF3, ABHD14A, ABHD17B, ACAD8, ACAP1, ACCS, ACCSL, ACIN1, ACKR5, ACOD1, ACOT11, ACR, ACSBG2, ACSL4, ACSS1, ADAD1, ADAT2, ADGRF4, ADGRG2, ADRB2, AHDC1, AIFM3, AIP, AK9, AKR1E2, ALAS2, ALOX12B, AMFR, ANKRD13C, ANKRD23, ANKRD30B, ANKRD31, ANKRD33B, ANKRD54, ANXA7, AP1S1, APBB2, ARHGAP18, ARHGAP25, ARHGAP29, ARHGEF10L, ARK2C, ARL13B, ARMC6, ARSG, ARSH, ASIC1, ATE1, ATG4C, ATM, ATN1, ATP6V0A4, ATP6V1G3, AVPR2, BACE2, BAIAP2L1, BCL6, BDH1, BEGAIN, BICD1, BIK, BIRC2, BLCAP, BMP3, BMPER, BMX, BOD1L2, BPIFA2, BPIFB3, BTG2, C11orf16, C16orf78, C16orf86, C1QL3, C1orf54, C2, C2orf76, C5AR1, C8orf33, C8orf88, C9, CA14, CA9, CABS1, CACNA1D, CACNA1H, CALD1, CAMSAP1, CAPN7, CAPZA1, CARD11, CATSPERE, CATSPERT, CATSPERZ, CBLL1, CBX5, CCDC124, CCDC134, CCDC137, CCDC160, CCDC178, CCDC190, CCDC191, CCDC40, CCDC6, CCL16, CCM2, CCNI, CCNI2, CCR4, CCR8, CCZ1, CD151, CD160, CD163, CD164L2, CD1D, CD1E, CD200R1L, CD244, CD247, CD248, CD300A, CD300LD, CD300LG, CD302, CD320, CD52, CD55, CD59, CD72, CD81, CD8A, CD99, CDA, CDC25B, CDC34, CDC42EP4, CDC42EP5, CDCA7L, CDH1, CDH17, CDH18, CDH6, CDH9, CDHR4, CDK13, CDK15, CDK5RAP1, CDKAL1, CDKL5, CDKN2A, CDO1, CEP112, CEPT1, CFAP157, CFAP20DC, CFAP36, CFAP73, CFD, CFHR1, CFHR3, CFL2, CFP, CGAS, CGB5, CGN, CGREF1, CH25H, CHAD, CHAMP1, CHCHD10, CHCHD6, CHD1, CHD6, CHD9, CHMP1A, CHODL, CHP1, CHPT1, CHRD, CHRM1, CHRNA1, CHRNA4, CHRNA7, CHRNA9, CHRNB3, CHST10, CHST3, CHST4, CIART, CIC, CIDEA, CIDEB, CIITA, CITED4, CIZ1, CKAP2, CKAP2L, CLASP1, CLDN11, CLDN17, CLDN3, CLDN8, CLDND2, CLEC19A, CLEC2A, CLEC2D, CLEC4E, CLGN, CLMP, CLNK, CLOCK, CLPB, CLPS, CLTRN, CMC2, CMKLR2, CNDP1, CNGA2, CNKSR1, CNN2, CNOT1, CNOT6L, CNPY1, CNTD1, CNTLN, CNTN1, CNTN4, CNTRL, CORO2A, CORO2B, CORO7, CPB2, CPE, CPEB3, CPQ, CPT1A, CPXCR1, CRACD, CRAT, CRB2, CRIP1, CRTAM, CSDC2, CSF3, CTCFL, CTNNA3, CTNNB1, CUL3, CXCL13, CXCR1, CYP2C19, DCN, DDIT4, DDR1, DEFA1B, DEFA4, DEFB132, DEGS1, DENND4C, DGKK, DHRS2, DIPK2B, DISP2, DIXDC1, DNAJB6, DOCK1, DQX1, DSTN, DYNLT2, DYNLT5, DYSF, E2F4, E2F7, EBPL, ECSCR, EFCAB3, EFCAB7, EFNB3, EGLN3, EGR1, EHHADH, EIF2AK4, ELFN1, EMILIN1, ENPP7, EP300, EPB41L1, EPHA10, EPN1, EPN3, ERC1, EREG, ERICH6B, ERMARD, ESPN, EXD1, EYA1, EZH1, FABP1, FABP5, FABP7, FAM111A, FAM124A, FAM169A, FAM227B, FAM53A, FAM53B, FAM78A, FAM91A1, FAN1, FANCD2OS, FARSB, FAS, FASTKD4, FAT2, FBLN5, FBLN7, FBN3, FBXL15, FBXL2, FBXL4, FBXO15, FBXO17, FBXO24, FBXO25, FBXO33, FBXO42, FBXO45, FBXW2, FCAMR, FCHO1, FCHO2, FCHSD2, FCSK, FDPS, FDX1, FERMT2, FEZ1, FGD6, FGF1, FGF11, FGF5, FGFR2, FGG, FGGY, FGR, FHAD1, FHL1, FHL5, FIG4, FIGLA, FKBP10, FKBP8, FKTN, FLNA, FLRT1, FLT3, FLT4, FMR1NB, FNDC3B, FNIP2, FOXL2, FOXP3, FRMD6, FRRS1, FRYL, FSCN1, FSTL5, FTCD, FTHL17, FUBP1, FUCA1, FUCA2, FUNDC1, FUT4, FUT8, FZD1, GABPB2, GABRA1, GABRA6, GABRR1, GAGE12H, GAK, GALNT12, GALNT15, GALT, GAR1, GARIN1A, GAS2, GAS2L3, GATAD1, GATAD2B, GATB, GBA1, GBE1, GBP4, GC, GCDH, GCKR, GCN1, GCNT3, GCSAM, GDA, GDAP1L1, GDPD3, GFRA2, GGA1, GGA2, GGT6, GIMAP2, GIMAP5, GJD2, GJD4, GKN1, GLB1L3, GLIS3, GLT1D1, GLYAT, GMNC, GNA11, GNA13, GNA15, GNAQ, GNG7, GNL1, GNPTAB, GOLGA4, GOLGA6L2, GORASP2, GP1BA, GP6, GP9, GPAA1, GPAM, GPBP1L1, GPC1, GPC4, GPD1L, GPIHBP1, GPR150, GPR153, GPR176, GPR180, GPR25, GPR3, GPR31, GPR33, GPR34, GPR39, GPR63, GPX6, GRM6, GSTK1, GSTM5, GSTT2B, GYPC, H1-8, H2AC11, H2AC25, H4C1, H4C13, HACD1, HDGFL3, HEPACAM, HHLA1, HIC1, HIP1R, HLA-DOA, HMBS, HMCN1, HMG20B, HMX2, HOATZ, HRCT1, HSD17B4, HSPA13, HTR4, HYCC2, ID2, ID3, IDO1, IFT57, IGFL3, IGSF10, IKZF1, IL1RAP, IL36B, ILKAP, IMPACT, INAVA, INF2, ING2, INSYN2B, IRAK1, IRX3, ITGAV, IVL, JTB, JUNB, JUND, KALRN, KANK3, KANSL1L, KBTBD6, KBTBD8, KCNA4, KCNA7, KCNB1, KCNB2, KCNC2, KCNE1, KCNF1, KCNG1, KCNH5, KCNJ13, KCNJ14, KCNJ15, KCNK12, KCNK2, KCNK4, KCNMA1, KCNMB1, KCNN1, KCNQ3, KCNT1, KCTD1, KCTD11, KCTD16, KCTD17, KCTD2, KCTD21, KCTD4, KCTD6, KDELR3, KDM5A, KDM7A, KDR, KHDRBS3, KIAA0040, KIAA0232, KIAA0319, KIAA1191, KIAA1614, KIAA1671, KLF11, KLF7, KLHL13, KLHL20, KLHL22, KLHL28, KLHL32, KLHL36, KLHL5, KLK2, KLK3, KLK4, KLK9, KLLN, KLRC4, KMT2C, KMT2D, KNTC1, KPNA5, KRABD2, KRABD3, KRABD4, KRT12, KRT13, KRT17, KRT26, KRT27, KRT32, KRT35, KRT36, KRT76, KRTAP10-11, KRTAP13-1, KRTAP3-2, KRTAP9-7, KRTAP9-8, L1TD1, LAG3, LCTL, LDHC, LDOC1, LHFPL1, LHFPL2, LMF1, LMF2, LMNTD1, LMO4, LMTK2, LPL, LRFN1, LRRC20, LRRC4B, LURAP1L, LUZP1, LUZP2, LYPLAL1, LYRM9, LYSMD2, LYSMD3, MADD, MAGEA9, MAGEB16, MAGEB18, MAGI3, MAML3, MANEA, MAPK6, MATN1, MAZ, MCCD1, ME2, MED31, MEGF9, MGAT1, MID1, MID1IP1, MIEF2, MIMS2, MITD1, MKLN1, MKRN2, MORF4L1, MPIG6B, MPO, MRM3, MRS2, MSC, MTCH1, MTR, MXD1, MYH7B, MYL4, MYO3A, MYOM2, N4BP1, NAA60, NAPEPLD, NBEAL2, NDC1, NECTIN2, NETO1, NFE2, NFE2L1, NGB, NGEF, NGFR, NIP7, NIPSNAP2, NLRC4, NLRP12, NLRP4, NOX4, NOXRED1, NPFFR1, NPR1, NPY4R, NRG2, NTSR1, NUP62CL, OASL, OAZ1, OCA2, ODAD3, OLIG3, OR13C2, OR14C36, OR1J2, OR2AK2, OR4K14, OR4M1, OR52N5, OR56B1, OR5AP2, OR5D16, OR5P2, OR6Q1, OSBPL1A, OTOG, OTUD5, OTX2, P2RX4, PABIR3, PACS2, PADI2, PAGR1, PAIP1, PAK3, PAK4, PALLD, PALM, PALM2AKAP2, PAMR1, PANK2, PANO1, PANX2, PATE3, PAWR, PAX4, PAX6, PAX8, PBXIP1, PCBD1, PCBP2, PCDH17, PCDHB16, PCMTD2, PCSK1N, PCSK6, PCTP, PCYT1A, PCYT2, PDCD1LG2, PDCD5, PDCD6IP, PDE1C, PDE6C, PDE6D, PDE8B, PDF, PDHX, PDIA2, PDLIM1, PDLIM2, PDLIM3, PDS5A, PDX1, PDZD11, PDZD2, PDZD8, PDZRN4, PEA15, PEAR1, PECR, PENK, PER3, PEX14, PEX19, PEX2, PEX26, PEX5L, PEX7, PFKL, PFN3, PGAM5, PGAP2, PGBD4, PGM2L1, PGM5, PGPEP1, PHACTR4, PHF1, PHF12, PHF20, PHLPP1, PHRF1, PIGT, PIK3C3, PIK3IP1, PIN4, PLA2R1, PLAAT3, PLAAT4, PLAAT5, PLEKHJ1, PLG, PLXNA3, PLXNA4, PMCH, PMS2, PNMA8B, POC1B-GALNT4, POGK, POGLUT3, POLR3GL, POMT2, POPDC1, PPIL1, PPM1N, PPP2CB, PPP3CB, PPT1, PRAMEF14, PRDM1, PRDM15, PRDM5, PREPL, PRICKLE3, PRKCE, PRKCH, PRKD1, PRM2, PRM3, PROP1, PRPS2, PRR32, PRSS16, PRSS41, PRX, PSORS1C1, PTBP2, PTH, PTPRN2, PTS, PWWP3B, PXN, R3HDM1, RAB11FIP1, RAB12, RAB20, RAB28, RAB33A, RAB38, RAB39A, RAB3C, RAB40AL, RAB40C, RAB4A, RAB8A, RABEP1, RABEP2, RABGEF1, RABIF, RABL2B, RAC2, RAD23A, RAD51AP1, RAET1E, RAET1G, RAI2, RAMP2, RANBP2, RAP1A, RAP1GAP2, RAP2B, RARRES2, RASGEF1B, RASGRF1, RAX2, RB1, RBM4B, RBMS3, RBMXL2, RBP2, RCCD1, RCN3, RDH5, RDM1, REG3A, RFX7, RGMB, RGS6, RHBDL3, RHBG, RHCE, RHEBL1, RHOBTB1, RHOH, RHOJ, RHPN1, RHPN2, RIBC1, RIBC2, RIIAD1, RIMBP3, RIMKLA, RING1, RIPK3, RLN1, RMC1, RMDN3, RNASE12, RNASE6, RNASEK, RNF128, RNF133, RNF139, RNF14, RNF175, RNF24, RNH1, RPH3A, RPL22L1, RPL35A, RPL39L, RPRD1A, RPRML, RPS10-NUDT3, RPS25, RPS27L, RPS3A, RPS4Y2, RPS6KA2, RPS6KA3, RPS6KA5, RPS6KB2, RRH, RRP1B, RSAD1, RSPH10B, RSPH3, RSPH9, RSPO3, RTCB, RTF1, RTL1, RTN4RL1, RUFY3, RWDD1, RWDD2B, RWDD3, RXFP2, RXRA, RXRB, S100A11, S100A6, S100A9, S100B, S1PR2, SACK1G, SAMD13, SAMD4B, SBK3, SCN2B, SDC4, SEC16B, SEMA4F, SEMA5B, SERPINA4, SERPINB12, SERPINE1, SETX, SFTA2, SGCG, SGK3, SH3BGRL3, SHB, SHCBP1, SHD, SHISA5, SHISAL1, SIK1, SIK3, SINHCAF, SIRPB1, SKA1, SLAMF7, SLC12A4, SLC22A3, SLC22A4, SLC25A46, SLC25A53, SLC29A4, SLC2A8, SLC32A1, SLC33A2, SLC35B4, SLC38A12, SLC39A11, SLC46A1, SLC52A2, SLC5A11, SLC67A2, SLC7A7, SLC7A8, SLCO4C1, SLMAP, SMARCC1, SMCP, SMKR1, SMPDL3B, SMYD1, SNED1, SNX21, SOCS3, SOX10, SP110, SPACDR, SPAG17, SPATA31D4, SPATA46, SPIN1, SPP1, SPRR2F, SPRR3, SPTBN1, SRSF4, SS18, SSC4D, SSR3, SSX2, SSX4, STIM1, STK10, STK36, STK39, STKLD1, STMN2, STX11, SUCLG2, SUPT20H, SWAP70, SYCE1, SYNC, SYNGR1, SYNJ2, SYTL1, TAAR5, TAAR9, TAB1, TAB3, TADA2A, TAF1C, TAF1D, TAF9B, TALDO1, TANC1, TAOK2, TAP1, TARBP1, TARBP2, TAS1R1, TAS2R1, TAS2R38, TAS2R39, TAS2R42, TAS2R5, TAT, TATDN2, TBATA, TBC1D1, TBC1D10B, TBC1D14, TBC1D16, TBC1D19, TBC1D31, TBC1D4, TBCCD1, TBL2, TBP, TBX15, TBX18, TBX2, TCAP, TCEA2, TCEAL2, TCF23, TCF7L2, TCL1A, TCP11X2, TCTN1, TCTN2, TDG, TDP2, TDRD1, TDRD10, TDRD7, TEAD1, TECTA, TEK, TEKTIP1, TENT2, TENT4A, TES, TESC, TET1, TEX13A, TEX28, TEX38, TFAP2A, TFAP2B, TFAP2D, TFAP2E, TFAP4, TFCP2L1, TGFBR3, THADA, THAP4, THAP5, THBS2, THRB, TIMP1, TJP3, TKFC, TKTL1, TLCD1, TLDC2, TLE4, TLK2, TLR8, TLX3, TM2D1, TM4SF1, TM4SF19, TM6SF2, TM7SF3, TM9SF3, TMC3, TMC6, TMED2, TMED6, TMEM100, TMEM11, TMEM123, TMEM126A, TMEM128, TMEM131L, TMEM132E, TMEM151B, TMEM161B, TMEM171, TMEM175, TMEM176A, TMEM178B, TMEM184A, TMEM185B, TMEM204, TMEM212, TMEM229B, TMEM244, TMEM41A, TMEM61, TNFAIP1, TNFAIP3, TOM1L2, TOX3, TP53BP2, TPTE2, TRADD, TRAM1, TRARG1, TREML1, TRIB2, TRIM15, TRIM2, TRIM4, TRIM45, TRIM47, TRIOBP, TRIP4, TSPEAR, TSPYL1, TTC32, TUT7, UBR3, UNC13D, UNC50, UQCR10, USP17L21, USP17L5, USP22, USP6NL, UST, VAT1, VAT1L, VCX2, VHLL, VPS16, VSIG2, WASF3, WDPCP, WDR38, WNT7A, WT1, XIRP2, YTHDF1, ZAP70, ZBTB12, ZBTB47, ZBTB8A, ZBTB8B, ZC3H11D, ZCCHC13, ZCCHC24, ZFAND1, ZFYVE19, ZNF117, ZNF195, ZNF256, ZNF286A, ZNF287, ZNF33A, ZNF358, ZNF385D, ZNF416, ZNF461, ZNF529, ZNF543, ZNF550, ZNF578, ZNF582, ZNF618, ZNF628, ZNF696, ZNF726, ZNF740, ZNF770, ZNF782, ZNF784, ZNF80, ZNF93, ZSWIM7
Column: EMMM-14-e15855-s001.xlsx-KMB7_TIGECYCLINE_SCREEN-Unnamed_0
Caption: pipeline (Mayor‐Ruiz et al, 2020). Raw data from CRISPR screens are available at Dataset **EV1**  Dataset EV1  Click here for additional data file

Paper: PMC9449593
